Paper: PMC3734099
Source: Rummagene, which extracts columns of genes from supplementary tables. Genes are given as human symbols even where the study used another organism, and not in the table's order.

Column: 1471-2164-14-499.nxml--Gene
Caption: the defining CNV events were inherited. In one of these regions, an additional case (SK0**1**)  ASD specific CNVs in intergenic regionsNRXN1 AK127244 mRNAlossgainARPP21C3orf58 ZIC1, ZIC4EPHA5MOCS1SEMA3CUNC5D NRG1ZHX2ASTN2OLFM1 RXRALUZP2LRRC4CMRGPRDCDH8
Genes (11): ZHX2 LUZP2 MOCS1 ARPP21 EPHA5 MRGPRD CDH8 LRRC4C ASTN2 NRXN1 SEMA3C
